Paper: PMC4233403
Source: Rummagene, which extracts columns of genes from supplementary tables. Genes are given as human symbols even where the study used another organism, and not in the table's order.

Column: emss-57740.nxml--Member
Caption: Involvement of Jmj-type demethylases and other oxygenases in human physiology and diseaseCancerKDM2KDM3AKDM3B-KDM4AKDM4BKDM4CKDM4DKDM5AKDM5BKDM5CKDM5DKDM6AKDM6BKDM7AKDM7BKDM7C
Genes (24): ALKBH8 ALKBH3 KDM6A TYW5 TET2 PHF8 HR KDM5D ALKBH2 ALKBH6 TET1 ALKBH4 KDM5C RIOX2 PHF2 RIOX1 ALKBH5 KDM5B ALKBH1 ALKBH7 CASR FTO UTY TET3

Column: emss-57740.nxml--Subfamily
Caption: Involvement of Jmj-type demethylases and other oxygenases in human physiology and diseaseCancerKDM2KDM3AKDM3B-KDM4AKDM4BKDM4CKDM4DKDM5AKDM5BKDM5CKDM5DKDM6AKDM6BKDM7AKDM7BKDM7C
Genes (15): KDM5B KDM3A KDM4B PHF8 KDM5D KDM5A KDM4A KDM3B KDM6A KDM6B KDM4C KDM4D KDM5C PHF2 KDM7A
